Source: Rummagene, which extracts columns of genes from supplementary tables. Genes are given as human symbols even where the study used another organism, and not in the table's order.

Genes (11): CRY2, PSMD11, BMAL1, PER1, CRY1, PER2, PSME3, CLOCK, DBP, NR1D1, PSME4
Column: pgen.1011794.s009.xlsx-Sheet1-Unnamed_1

Paper: PMC12266388
